Paper: PMC5930808
Gene lists read by software from the paper's tables and supplementary files (Rummagene). Names were converted to human gene symbols, whatever the organism studied; row order is not kept.

Column: 12903_2018_537_MOESM1_ESM.xlsx-Plate_2-Unnamed_8
Caption: saliva samples according to established protocol. Taqman chemistry was used to determine genotypes for interleukin-**1**  Clinical, demographic, and genotyping data used in this study. (XLSX 49 kb)
Genes (19): GPANK1 SEMA4D MAB21L3 ARHGEF15 F7 C7 F5 ACKR2 CLIC1 F8 TWF1 NDUFA2 C6 ATP5PF HMX1 C5 CD80 UBA7 MSH5
